Source: Rummagene, which extracts columns of genes from supplementary tables. Genes are given as human symbols even where the study used another organism, and not in the table's order.

Genes (5): CD8A, CD4, CD69, TNFRSF9, TNFRSF4
Column: DataSheet_1.pdf-0-Marker

Paper: PMC11133585
